Gene lists read by software from the paper's tables and supplementary files (Rummagene). Names were converted to human gene symbols, whatever the organism studied; row order is not kept.

Genes (95): ABCA12, ABCB11, ACVR1, ADI1, AFTPH, ALK, ALMS1, ALS2, ANKAR, ANKRD36, ARHGEF4, ARID5A, ARL6IP6, ASAP2, ASB1, ASB18, ATL2, CAD, CCDC138, CCDC141, CCDC88A, CDC42EP3, CIMIP5, CKAP2L, CLASP1, COLEC11, CUL3, CYRIA, DIS3L2, DNAH7, DOCK10, DYNC2LI1, EIPR1, EML6, EPAS1, ESPNL, EXOC6B, GALNT5, GLI2, GORASP2, GPR55, GREB1, GULP1, HK2, HOXD9, IFIH1, IL37, INPP1, KIF3C, LDAH, LRP1B, MAP2, MAP3K20, MAP4K3, MLPH, MYO1B, MYT1L, NBAS, NCKAP1, NGEF, NPAS2, NRP2, NRXN1, NYAP2, OTOF, PASK, PCYOX1, PDCL3, PDE11A, PELI1, PLA2R1, PLB1, POLR1A, POTEI, PSMD1, PTPN18, RAB3GAP1, REEP1, SESTD1, SH3BP4, SMPD4, SPR, STK17B, STK39, SUCLG1, SULT1C4, TAF1B, TMEM177, TPRKB, TRPM8, WDSUB1, WNT10A, ZNF142, ZNF804A, ZRANB3
Column: 12859_2021_4533_MOESM4_ESM.xlsx-Fst0_4-Unnamed_6
Caption: of selected SNPs to search for gene regions under potential selective sweep (Additional file **4**)  Additional file 4: Clusters detected by SweepCluster for chromosome 2 variants between EUR-AFR selected at a series of Fst cutoff (0.4, 0.43, 0.45, 0.5, 0.55, 0.6, 0.65, and 0.7)

Genes (71): ABCA12, ACVR1, ADI1, ALK, ALMS1, ANKAR, ANKRD36, ANTXR1, ARHGEF4, ARID5A, ARL6IP6, ASAP2, ASB18, ATL2, C2orf42, CAD, CCDC138, CCDC88A, CDC42EP3, CIMIP5, CKAP2L, CLASP1, CNOT9, COLEC11, CUL3, DHRS9, DNAH7, DYNC2LI1, EPAS1, EXOC6B, GLI2, GORASP2, GPR55, GREB1, HDLBP, HOXD9, IL37, LAPTM4A, LDAH, MAP4K3, MCM6, MLPH, MROH2A, MYO1B, MYT1L, NBAS, NGEF, NOSTRIN, NRXN1, OTOF, PASK, PDCL3, PDE11A, PLA2R1, PNKD, POLR1A, POTEI, PSMD1, PTPN18, REEP1, SESTD1, SH3BP4, STK11IP, SULT1C4, TAF1B, TMEM177, TRAPPC12, TRPM8, WDSUB1, WNT6, ZRANB3
Column: 12859_2021_4533_MOESM4_ESM.xlsx-Fst0_43-GeneName

Genes (71): ABCA12, ACVR1, ADI1, ALK, ALMS1, ANKAR, ANKRD36, ANTXR1, ARHGEF4, ARID5A, ARL6IP6, ARPC2, ASAP2, ASB18, ATL2, C2orf68, C2orf72, C2orf76, CACNB4, CAD, CCDC88A, CDC42EP3, CIMIP5, CKAP2L, CLASP1, COLEC11, CUL3, DNAH7, DYNC2LI1, EPAS1, EXOC6B, GALNT5, GLI2, GPR55, GREB1, HDLBP, HOXD9, LDAH, MAP4K3, MCM6, MLPH, MROH2A, MYO1B, MYT1L, NBAS, NGEF, NRXN1, OTOF, PASK, PCYOX1, PDE11A, PIKFYVE, PLA2R1, POLR1A, POTEI, PTPN18, RAB10, RAB3GAP1, REEP1, SH3BP4, SPC25, STK11IP, STK39, SULT1C4, TAF1B, TMEM177, TRAPPC12, TRPM8, USP37, WDSUB1, WNT6
Column: 12859_2021_4533_MOESM4_ESM.xlsx-Fst0_45-GeneName

Genes (39): ABCA12, ACVR1, ALK, ALMS1, ANKRD36, ANKRD36B, ARHGEF4, ARL6IP6, ASAP2, ASB18, C2orf76, CDC42EP3, CIMIP5, COLEC11, DNAH7, DYNC2LI1, EXOC6B, GLI2, GORASP2, GPR55, GREB1, HDLBP, LRP2, MAP4K3, MCM6, MLPH, MROH2A, MTERF4, MYO1B, NBAS, NEB, NGEF, NRXN1, OTOF, POTEI, SPOPL, SULT1C4, TAF1B, TRPM8
Column: 12859_2021_4533_MOESM4_ESM.xlsx-Fst0_5-GeneName

Genes (30): ABCA12, ALK, ALMS1, ANKRD36B, ASB18, CDC42EP3, CIMIP5, COLEC11, EXOC6B, FAM178B, GLI2, GORASP2, GREB1, HDLBP, LRP2, MAP4K3, MATN3, MCM6, MLPH, MYO1B, NEB, PDCD1, POTEI, RAB10, SPOPL, STK17B, SULT1C4, TAF1B, TRPM8, WNT6
Column: 12859_2021_4533_MOESM4_ESM.xlsx-Fst0_55-GeneName

Genes (21): ALMS1, ANKRD23, ASB18, BMP10, CALM2, CDC42EP3, CIMIP5, COLEC11, EXOC6B, GLI2, GORASP2, GREB1, HDLBP, LCT, MATN3, MLPH, POTEI, RAB10, STK17B, TAF1B, TRPM8
Column: 12859_2021_4533_MOESM4_ESM.xlsx-Fst0_6-GeneName

Genes (14): ARHGAP25, CALM2, CNNM3, COLEC11, EXOC6B, GLI2, GORASP2, HDLBP, MYO1B, POTEI, RAB10, SEMA4F, TAF1B, TRPM8
Column: 12859_2021_4533_MOESM4_ESM.xlsx-Fst0_65-GeneName

Genes (10): ARHGAP25, ARHGEF4, CALM2, CNNM3, GORASP2, HDLBP, POTEI, PRLH, TAF1B, TTC31
Column: 12859_2021_4533_MOESM4_ESM.xlsx-Fst0_7-GeneName

Genes (30): ACBD5, ADAM12, ARHGAP21, ARHGAP22, ASB13, BICC1, CCAR1, CHAT, FRMD4A, GPR158, GPRIN2, HACD1, HERC4, LRMDA, MALRD1, MCU, MICU1, MTPAP, MYOF, PCDH15, PFKP, PRXL2A, PTCHD3, PTPN20, RAB11FIP2, SAR1A, SFTPA2, TACR2, TCF7L2, WDFY4
Column: 12859_2021_4533_MOESM6_ESM.xlsx-Fst0_4-Unnamed_6
Caption: Additional file 6: Clusters detected by SweepCluster for chromosome 10 variants between EUR-EAS selected at a series of Fst cutoff (0.4, 0.43, 0.45, 0.5, 0.55, 0.6, 0.65, and 0.7)

Genes (5): DDIT4, GPRIN2, MAT1A, PFKP, TCTN3
Column: 12859_2021_4533_MOESM6_ESM.xlsx-Fst0_7-GeneName
Caption: Additional file 6: Clusters detected by SweepCluster for chromosome 10 variants between EUR-EAS selected at a series of Fst cutoff (0.4, 0.43, 0.45, 0.5, 0.55, 0.6, 0.65, and 0.7)

Genes (19): ABCC11, EDAR, EXOC6B, FMNL3, HEMGN, HERC2, ITGAE, KITLG, LCT, NNT, PCDH15, SLC12A1, SLC24A5, SLC27A4, SPATA6L, SPRED3, SYT1, TYRP1, ZNF211
Column: 12859_2021_4533_MOESM8_ESM.xlsx-Sheet2-Additional_file_8_Cluster_detection_at_the_known_gene_loci_under_positive_selection
Caption: 20, 40, 43, and examined whether they can be recovered by SweepCluster (Additional file **8**)  Additional file 8: Cluster detection at the known gene loci under positive selection from the human 1000 Genomes Project genotype datasets

Genes (45): ALK, APOB, BCL2L11, CCDC88A, DIS3L2, DNAJB2, DYSF, EDAR, FAHD2B, FAM178B, FASTKD2, FN1, GALM, GALNT13, GORASP2, GPC1, GRB14, HPCAL1, HS6ST1, INPP5D, LRPPRC, LRRFIP1, METAP1D, MROH2A, NBAS, NEU2, PLEKHH2, PNPT1, PPP1R7, PXDN, RAB3GAP1, REL, RETREG2, RFTN2, RGPD3, SELENOI, SLC20A1, SP100, STAM2, SULT1C2, SULT6B1, TMEM87B, TTC7A, WDR43, WDSUB1
Column: 12859_2021_4533_MOESM5_ESM.xlsx-Fst0_4-Unnamed_6
Caption: Additional file 5: Clusters detected by SweepCluster for chromosome 2 variants between EUR-EAS selected at a series of Fst cutoff (0.4, 0.43, 0.45, 0.5, 0.55, 0.6, 0.65, and 0.7)

Genes (16): ACMSD, ANO7, CDC42EP3, EDAR, FN1, GALNT13, GCC2, GORASP2, HADHA, KIF3C, LRPPRC, M1AP, MSGN1, MYT1L, POTEF, TUBA4B
Column: 12859_2021_4533_MOESM5_ESM.xlsx-Fst0_55-GeneName
Caption: Additional file 5: Clusters detected by SweepCluster for chromosome 2 variants between EUR-EAS selected at a series of Fst cutoff (0.4, 0.43, 0.45, 0.5, 0.55, 0.6, 0.65, and 0.7)

Genes (12): EDAR, FN1, GALNT13, GCC2, GORASP2, HADHA, KIF3C, LRPPRC, M1AP, MCEE, MSGN1, TUBA4B
Column: 12859_2021_4533_MOESM5_ESM.xlsx-Fst0_6-GeneName
Caption: Additional file 5: Clusters detected by SweepCluster for chromosome 2 variants between EUR-EAS selected at a series of Fst cutoff (0.4, 0.43, 0.45, 0.5, 0.55, 0.6, 0.65, and 0.7)

Genes (7): EDAR, GCC2, GORASP2, HADHB, KIF3C, LRPPRC, TUBA4B
Column: 12859_2021_4533_MOESM5_ESM.xlsx-Fst0_7-GeneName
Caption: Additional file 5: Clusters detected by SweepCluster for chromosome 2 variants between EUR-EAS selected at a series of Fst cutoff (0.4, 0.43, 0.45, 0.5, 0.55, 0.6, 0.65, and 0.7)

Genes (76): ADAM12, ADAM8, ADARB2, AFAP1L2, ALDH18A1, ARHGAP22, BEND7, BICC1, BMPR1A, BTAF1, CCAR1, CCDC6, CELF2, CFAP46, CHST15, CSGALNACT2, CTBP2, CUBN, DCLRE1A, DDX50, DIP2C, DNTT, DPYSL4, ENKUR, FGFR2, FRMPD2, GAD2, GDF2, GPRIN2, HACD1, HK1, HPSE2, HTRA1, LRIT1, LRMDA, MCU, MICU1, MTPAP, MXI1, MYOF, MYPN, NMT2, NOLC1, OPTN, PALD1, PAX2, PCDH15, PIK3AP1, PIP4K2A, PNLIPRP2, PNLIPRP3, PRDX3, PRKCQ, PTCHD3, RBM20, RPP30, RPS24, RTKN2, SEPHS1, SHLD2, SLC16A9, SLC18A2, SLK, SVIL, TACC2, TASOR2, TCF7L2, TFAM, TM9SF3, TMEM273, TRUB1, VCL, VSIR, WDFY4, ZEB1, ZNF365
Column: 12859_2021_4533_MOESM7_ESM.xlsx-Fst0_4-Unnamed_6
Caption: of selected SNPs to search for gene regions under potential selective sweep (Additional file 4–**7**)  Additional file 7: Clusters detected by SweepCluster for chromosome 10 variants between AFR-EAS selected at a series of Fst cutoff (0.4, 0.43, 0.45, 0.5, 0.55, 0.6, 0.65, and 0.7)

Genes (60): ADAM12, ADARB2, AFAP1L2, ALDH18A1, ARHGAP22, BMPR1A, CCAR1, CCDC6, CELF2, CFAP46, CHST15, CTBP2, CUBN, DDX50, DIP2C, DOCK1, DPYSL4, FGFR2, FRMPD2, GAD2, GDF10, GPRIN2, GSTO2, HACD1, HK1, LRIT1, MCU, MGMT, MICU1, MTPAP, MYOF, MYPN, NMT2, NOLC1, NT5C2, OAT, OGDHL, PALD1, PAX2, PCDH15, PNLIPRP2, PNLIPRP3, PRKCQ, PRPF18, RBM20, RPP30, RPS24, SLC16A9, SLC18A2, SLK, SMNDC1, SPOCK2, STN1, TASOR2, TCF7L2, TMEM273, TRUB1, TUBGCP2, VSIR, ZEB1
Column: 12859_2021_4533_MOESM7_ESM.xlsx-Fst0_43-GeneName

Genes (58): ADAM12, ADARB2, AFAP1L2, ALDH18A1, ANTXRL, ARHGAP22, BICC1, BMPR1A, CCAR1, CCDC6, CELF2, CHST15, CTBP2, CUBN, DDX50, DIP2C, DOCK1, FGFR2, FRMPD2, GAD2, GDF10, GPRIN2, GSTO2, HACD1, HK1, JAKMIP3, LRIT1, MCU, MGMT, MICU1, MYOF, MYPN, NMT2, NOLC1, OGDHL, PALD1, PAX2, PCDH15, PNLIPRP2, PNLIPRP3, PRKCQ, PRPF18, RASGEF1A, RBM20, RPS24, SLC16A9, SLC18A2, SMNDC1, SPOCK2, STN1, TASOR2, TRUB1, VSIR, WDFY4, ZEB1, ZNF487, ZNF511, ZNF518A
Column: 12859_2021_4533_MOESM7_ESM.xlsx-Fst0_45-GeneName

Genes (43): ADAM12, ADARB2, AFAP1L2, ANAPC16, ARHGAP22, BICC1, BMPR1A, CALY, CCAR1, CCDC6, CELF2, CHST15, CUBN, DYDC1, GDF10, GPR26, IPMK, JAKMIP3, LRIT1, MGMT, MPP7, MYOF, MYPN, NMT2, NOLC1, OGDHL, PALD1, PAX2, PCDH15, PNLIPRP3, PRKCQ, RBM20, SLC18A2, SMNDC1, STN1, TACR2, TASOR2, TMEM236, TRUB1, WDFY4, ZEB1, ZNF487, ZRANB1
Column: 12859_2021_4533_MOESM7_ESM.xlsx-Fst0_5-GeneName

Genes (31): ADAM12, ADARB2, AFAP1L2, ANTXRL, ARHGAP22, BICC1, CCAR1, CCDC6, CELF2, CHST15, CUBN, DYDC2, IPMK, JAKMIP3, LRIT2, MGMT, MYOF, MYPN, NMT2, PAX2, PCDH15, PNLIPRP2, PNLIPRP3, PRAP1, PRKCQ, RBM20, SHLD2, SMNDC1, TMEM236, TRUB1, ZRANB1
Column: 12859_2021_4533_MOESM7_ESM.xlsx-Fst0_55-GeneName

Genes (19): ADARB2, AFAP1L2, AKR1E2, ANTXRL, CCAR1, CELF2, CHST15, GPR15LG, NMT2, OGDHL, PAX2, PCDH15, PNLIPRP3, PRXL2A, RBM20, SMNDC1, ST8SIA6, TCTN3, TRUB1
Column: 12859_2021_4533_MOESM7_ESM.xlsx-Fst0_65-GeneName

Genes (13): ADARB2, AFAP1L2, CELF2, CHST15, GPR26, MGMT, NMT2, OGDHL, PNLIPRP3, RBM20, SMNDC1, TCTN3, TRUB1
Column: 12859_2021_4533_MOESM7_ESM.xlsx-Fst0_7-GeneName

Paper: PMC8734265
